Source: Rummagene, which extracts columns of genes from supplementary tables. Genes are given as human symbols even where the study used another organism, and not in the table's order.

Genes (7): CCL2 CCL20 CCL5 CXCL10 GAPDH IL17A IL4
Column: Table_1.docx-0-Table_S1_Description_of_primers_used_throughout_the_study_to_analyze_the_genes_of_interest_1
Caption: threshold (Ct) value using the ΔCt method for quantification. Primer sequences are listed in **Supplementary Table 1**  Click here for additional data file

Paper: PMC8050344
